Paper: PMC12027913
Gene lists read by software from the paper's tables and supplementary files (Rummagene). Names were converted to human gene symbols, whatever the organism studied; row order is not kept.

Column: jfb-16-00148.nxml-Table_2-Target
Genes (6): ASGR1, CD44, CXCR4, HSPA5, LDLR, SLC2A1
